Paper: PMC9991002 (part 1 of 6)
Gene lists read by software from the paper's tables and supplementary files (Rummagene). Names were converted to human gene symbols, whatever the organism studied; row order is not kept.

Column: supplemental_table_s5_ddac264.xlsx-rMATS_G1-Table_S4_Results_of_rMATS_Analysis_in_all_samples_G1
Caption: are potentially contributing to EDMD, given their functions. All results can be found in **Supplementary Material, Table S5**  Click here for additional data file
Genes (969): CTNND1, TRIP12, UBXN7, P4HB, NBPF10, CSNK2A1, SYNE3, IL15, ZNF493, PCBP4, AGAP6, RNF213, YIPF1, ANXA2, RAD9A, CALCRL, MTNAP1, NQO2, SIRT2, SLC2A8, RTRAF, ABLIM1, CD36, ATP7B, TMEM116, TCF4, PHYKPL, LTBP1, RNF10, C1orf105, STYXL1, ALG6, OCEL1, MAMDC4, DMD, MED15, ATOSA, DEPDC5, DDHD1, GRHPR, CARNS1, UBE2D3, ZNF653, PRKRIP1, ZNF410, RMND1, RAD52, RAPH1, FUOM, IMP4, FRYL, BMPR2, OSGEPL1, MMAB, MINDY3, HHAT, ZBTB35, ZNF639, SMG6, EEF1AKMT2, APBB3, ASCC2, GIPC2, WIZ, PLAGL1, BNC2, PRRC2B, HDAC10, VPS26C, TRMT10B, RPGRIP1L, AGFG2, ZNF28, LRRC49, SLC35B1, TPCN2, GPR157, CCDC159, PARP2, TOP3B, BCAS3, SYNJ1, CCDC25, DENND1B, MIA2, CDKL1, SCN8A, PRDM10, RTEL1, PDCD6IP, TSEN54, RBM26, AKR1E2, CD320, ANK2, BCS1L, SSBP2, BCL2L11, DZIP1, UNKL, ZNF140, ASCC1, ABRAXAS2, TXNRD1, PALLD, FEZ1, REEP3, NPHP1, DMTF1, EBF3, NDUFV3, QTMAN, ZNF329, CCDC57, PSAP, ALDH3A2, DPP3, GSDME, HLA-A, KIF22, NBPF15, TAF1C, EPB41L2, SRC, GOLGA4, AKAP8L, CHD1L, RAPGEF2, TMCC1, BAIAP2L2, NOD1, FIGNL1, JMJD7-PLA2G4B, RBFOX2, ACD, TMEM175, RBIS, PWWP2A, HNRNPH1, DOCK7, NPR2, HEPH, SETD4, APIP, WDR73, LAMA2, POLI, TFB2M, TNIK, HLA-B, CARD8, GSKIP, MPPE1, MYL6, TMTC4, CENPU, LMO7, XG, BCAS1, TAF1D, PLXNB2, KIF16B, CASP6, SPEG, PIKFYVE, TUT4, DCTD, PPP3CB, ANKRD36, ULK3, MAP2K7, OGFOD3, PRDM15, WASHC5, MRPL43, SHMT1, SCRN3, ILKAP, ZNF521, ATG10, NME7, CYB5R5, PIN4, FANCI, SNUPN, RNF121, PHLDB2, PTGR1, MED13L, PPP2R3A, BCL7B, TMEM147, NOTCH4, CCP110, LIN54, TTC23, SERHL2, HPS4, ZHX3, MARK3, VSIG10, MICAL2, GABPB2, PARD3B, CHCHD6, ENDOV, ADGRB2, ARL15, ZC3H11A, SLC25A23, RCOR3, GMIP, TBCE, CARF, TPT1, MRPL2, GINS1, KRABD5, CCDC32, LMF1, C2CD5, EGF, MTHFR, ACACB, DDB1, HNRNPA3, ARFGEF1, MYPN, TPST1, COL6A3, IL17RC, HMBOX1, ZC3H13, ACADVL, MTRF1, CAD, TAS1R1, ZNF280B, ZDHHC13, TPRKB, CRTC2, ITPA, LDAH, MTFR1L, TIAM2, G3BP2, CAMK2D, LY75-CD302, DCUN1D2, GPRASP3, NAV2, CTSA, TRIM11, TRPC1, DHDDS, PIGG, PTP4A3, USP20, GGA3, YBEY, RBBP8, ARID4A, AFG3L2, CCSER2, B3GALNT1, NT5M, MRPL18, SIRAL1, IDH3A, PPFIBP2, DGKA, FAM13A, CRPPA, HDAC11, POLK, ZNF37A, NBPF11, DHX33, STXBP4, WDR27, ZCWPW1, FANCL, PI4KA, LRRFIP1, SNX5, SIRT7, ZBTB8A, KMT2A, GRK3, PACSIN2, RABGEF1, DPH1, AASDH, CCNL2, NADSYN1, THRB, ZMYND8, KSR1, GOLGA3, ANKHD1, ZNF518A, KIF27, STAMBP, SRRM1, PILRB, LARP4, HSD17B8, CPEB3, SAMD9L, PITPNM2, SASH1, PPARA, TRPT1, AAK1, WARS1, MDM4, RGN, SPATA18, RPS6KL1, FUZ, PLOD3, C1QTNF1, RNF146, XRRA1, FGGY, MKNK1, OPLAH, PCDHGC3, MTSS1, FHL1, ZNF347, CCDC88A, PER3, UQCRH, SPATA6, TMEM87B, TRA2A, BBOF1, HGSNAT, DCTN4, ZNF577, SDF4, ADAMTS6, RNASET2, CTNS, MIER1, SIPA1L1, TTC7A, SLC16A4, TRO, HTR2B, FBF1, HPS1, TBL1XR1, SUGCT, HFE, QSOX2, DSTYK, PKP4, GPR155, MROH7, VMA21, SCN4A, ADAM32, RSBN1L, FNBP1, ARIH2, TTN, TBC1D32, TDRD3, ASAP1, PTBP2, PRIMPOL, RPS6KC1, DRAM2, ANKAR, MPHOSPH9, FCSK, DPH7, RREB1, PTPRS, AHI1, PCED1A, AGPS, ZNF562, PUDP, HTT, CEP135, EVC2, ZBTB20, ZNF589, ZNF274, NAGPA, ARRB2, TVP23C, GLCCI1, MIOS, TMEM168, LIMCH1, GCAT, CACFD1, ITGB2, TMEM230, DTNBP1, CAST, ABCC5, DZIP1L, INTS6L, GIGYF2, CLK1, ARHGEF10L, PTPRM, AMACR, TTLL5, SSH3, MEGF10, SAP130, ZFYVE19, MID1, MUSK, SLC25A34, CRAMP1, ZNF420, DIS3L2, HAGHL, PFKM, ZNF692, TPM1, DIPK1A, ENOSF1, NR2C2, UBE3D, HSPG2, USP10, CCDC136, DDX55, MRPS11, SLC25A3, SYTL3, METTL25B, CPNE1, LMLN, UBE2I, NUP54, NTPCR, ATXN2L, DEDD2, THNSL2, DYRK1A, LIMD1, IFFO1, ARID1B, MDFIC, SIRT6, TAF6L, SEC24B, GPALPP1, HSF4, TVP23C-CDRT4, TRIM2, ZNF468, ZNF45, FAM133B, NEK10, ANKHD1-EIF4EBP3, LETMD1, KCTD17, LEPROTL1, ATG4B, SMYD4, IFT56, KRT80, CDC42, RPS15, ADAMTSL5, GUK1, SERPINB6, SH3D19, ULK4, DNASE1, CLUH, U2AF1L4, NAV1, ZDHHC20, SPOP, DGKI, HAGH, DUS4L-BCAP29, JMJD1C, SIGIRR, ZNF761, ZNF528, NUMA1, ELMOD3, TNRC6C, ZNF559-ZNF177, ABTB1, ZNF253, METTL26, LMBR1, TRDMT1, ITGA7, ABI3BP, ZGPAT, CPEB2, PPIL2, PNPLA4, SLX4, DIAPH2, LYRM1, MAP3K3, ANKRD12, MKS1, SUGP1, CNOT6L, IFT88, ZNF880, KBTBD3, ABHD3, EPB41L3, SNX14, SUOX, TNNT3, NAP1L1, PPP2R3B, ATXN2, NFRKB, TTYH3, SLC30A6, MARCHF7, ELP2, CROCC, FBXL7, PDLIM7, NDUFAF1, TUBE1, EML4, RSRP1, NCAM1, CEP70, ZNF772, ATG12, NHSL1, SLC38A12, MYO1B, DMAC2, RANGAP1, AP4M1, AMBRA1, FKBP1B, CLK4, BTBD19, TRIM16, TMEM53, HOOK2, WIPF2, B4GALT3, TLE3, DTNB, POLM, SERGEF, FBL, RANBP3, ZSCAN12, AP1G2, SEPTIN2, UBE2D1, TOR1AIP1, GOLGA8B, RSRC1, NAP1L4, RUSC1, ARSA, TANC2, HDX, FXR1, SOS1, USP42, ZSWIM8, CAPN3, ERMARD, TMEM14B, BBS7, SLC38A6, ETAA1, ZNF875, PSME3IP1, PRR16, CPLANE1, ZSCAN32, HIBCH, MYL12A, VPS29, LIAT1, NDUFV2, YDJC, GRK4, GCDH, TOM1L2, PPP1R12B, DTNA, EPS15L1, MTO1, ZNF462, ENGASE, KIFC3, ZNF79, POLL, BRD8, MBD6, TBC1D1, ZNF385D, REEP1, EYA4, MATCAP1, LRRFIP2, HLA-C, ZFX, SNX19, ZNF283, INO80E, TARS2, RNH1, GON4L, SANBR, CCDC122, MRRF, KANSL2, YEATS4, FRAS1, SRGAP2C, ZNF626, OGT, CERS5, FAM228B, CDC14A, MCCC2, DCUN1D4, TWNK, BCKDK, TMEM119, DYNC2LI1, PRUNE2, SETDB2, CPNE3, SDHAF2, GPSM2, STK36, ADCK1, CSAD, DHRSX, FBXW5, MLH3, ANGEL2, TPM2, CREM, MTMR4, KRABD3, VRK2, MAPDA, TEP1, TMEM129, CENPN, NAE1, TNS1, TAMM41, TUBGCP6, CC2D1B, ZSWIM7, FLVCR2, STRBP, NR1H2, TAFAZZIN, CEP131, MOCOS, SIK3, SLC37A3, GABBR1, NDUFAF6, TANGO2, ANLN, RND3, CLYBL, NT5C, TMEM214, LRRC2, TARBP1, NRCAM, ADAM9, PTPN4, ZSCAN26, CAPN10, CAMTA2, CD46, SLC25A19, MLLT10, ACBD4, ZNF691, PLA2G12A, NBEA, ZNF419, WBP1, MMP24OS, IKBKG, SLC3A2, MYCBP2, TEDC2, ETV1, ADAMTS13, ARHGAP23, PTS, TCTN2, ACTR3B, RAPGEF1, MTHFSD, CANX, ZNF600, SLC35D4, PRP4K, MBD5, UPF3A, CHMP1A, CRELD1, DHX8, COASY, HMGN1, NDUFA3, DGLUCY, DNAAF11, TRMT61B, CTU2, MICAL3, ZNF607, PIGO, PDLIM3, CEP164, TRIM65, MTMR2, TRMT2B, SETD6, ADARB1, AP1G1, NEB, EVI5, SNRPN, CCDC14, EPN2, TMEM94, RBMX, RNF144B, PRX, KIAA1549, PPP4R3B, CEP192, CARMIL1, CFAP69, FNIP1, ZNF573, TCOF1, RPS3, CYBC1, ANK3, GDPD1, PSPH, ZNF229, DNAJC7, CDPF1, UPP1, PTH1R, COL13A1, NUP62, NCOA2, SEC13, CBFA2T2, RFWD3, RASSF4, FAXDC2, TMEM245, ANKFY1, HAX1, NNT, PRPF40B, ZBTB44, PLA2G6, SNPH, HSD17B1, PBRM1, IKZF5, AFMID, RUNX1, DLG1, TRAK1, POGLUT3, ZNF180, MYSM1, TYW1B, ATP9B, NTM, EHHADH, CCDC24, NOP16, DUS3L, RIOK1, DSN1, KREMEN1, PMP22, NFIB, SLC7A2, UBE3A, SSR2, TMUB2, GTF2IRD1, SETD9, MTDH, ANKRD27, HDLBP, SLC38A1, ARHGAP32, MAP4K4, TPRG1, RAPGEF6, CDC42BPA, SFI1, INO80, TPK1, SWI5, CCDC7, TRPM4, BICD1, WASHC2A, EPB41L1, YTHDC2, AOPEP, MIER3, FBXL6, BRPF1, DHX35, ISCU, PIGV, ZNF793, WIPI1, MCM8, APTX, DOP1B, ZNF211, ZNF655, SUPT20H, DENND6B, CC2D2A, SIRAL2, PHYHD1, UBL5, MALT1, CHLSN, SETD5, DCLRE1B, DXO, OSBPL1A, PRMT7, MAP9, STAC3, DOP1A, CLCC1, C5orf34, MAMLD1, ZNF266, USP37, PHC3, POC5, FLNA, BRF1, SRGAP1, MMS22L, RHOA, PQBP1, NAPG, LSM14B, CPTP, WDTC1, PCNT, TKT, TRAPPC4, PRDX1, POLB, KDM6A, RPGR, PALM, NDUFB2, RBM25, DDX60L, ZNF585A, ZCWPW2, CASKIN2, NIPAL2, MLIP, FBRSL1, ARHGAP4, ANKRD36C, PDSS2, YAF2, ARHGAP26, DYSF, CSNK1G3, HM13, AMMECR1, CLEC2D, MINK1, CEACAM19, C18orf54, CTDSP2, OXCT1, ARHGAP21, SNX16, SLC66A3, SORBS1, CARD9, NPAS1, EIF3G, TTC14, NT5C2, TMEM131L, RNF38, ETV6, CIC, DOT1L, ZBED11, NUP160, RAB15, N4BP2, NUP214, SLC46A1, ADAM17, CNOT2, CAMKMT, TMEM164, CC2D1A, BCOR, SCARF2, TCF7, PDIA2, PLPP1, ZNF7, C11orf68, UBAP2, MGRN1, SVIL, DISP1, NEK1, ANKRD37, UCHL5, ABCC1, ODF2L, PISD, CCDC9, BIVM, ZNF135, CCNYL1, IFTAP, ARHGAP17, TRNT1, AFTPH, CDK5RAP1, NUDT14, ZNF566, DAG1, ECT2, ZNF267, UCKL1, ROBO3

Column: supplemental_table_s5_ddac264.xlsx-rMATS_G1-Unnamed_1
Caption: are potentially contributing to EDMD, given their functions. All results can be found in **Supplementary Material, Table S5**  Click here for additional data file
Genes (971): BNC2, BCAS3, POC5, CDC42BPA, FBXL7, SIGIRR, ZNF462, TRA2A, ZNF79, LETMD1, LY75-CD302, ZNF692, NCOA2, TIAM2, ZNF626, ARL15, HPS4, NAP1L4, SORBS1, EPB41L1, TMEM164, TMUB2, AOPEP, ZNF880, ANK3, SRRM1, MARK3, ARHGAP32, CPEB2, PDLIM3, TMEM119, DENND1B, ASCC1, TEDC2, CAD, TTC14, HNRNPH1, HNRNPA3, ANKHD1-EIF4EBP3, ABTB1, GIPC2, GRK4, TRIM65, DYRK1A, LRRC49, RPS15, ZCWPW1, KIAA1549, MDFIC, VPS26C, GLCCI1, GPR155, TRIM16, FLNA, ADARB1, PHLDB2, TNRC6C, G3BP2, ZSCAN12, TBL1XR1, ZNF521, TARBP1, BRF1, TRAK1, DNAAF11, C11orf68, FRYL, CTU2, RTEL1, NPR2, LMBR1, TMTC4, TTLL5, PIKFYVE, NUMA1, DHDDS, FBRSL1, LIN54, CAST, GRK3, CPNE3, ECT2, PFKM, TYW1B, HM13, SNX14, RSBN1L, NUDT14, ZNF45, GPRASP3, LDAH, TPM1, NEB, SLX4, HLA-B, POLB, ABHD3, STRBP, PPP2R3A, AGFG2, HTT, ATXN2L, ZNF493, ADAM32, SETD5, DXO, CEP164, MTHFSD, MED13L, SHMT1, PLOD3, DZIP1, RNF213, BBOF1, UBL5, CSNK2A1, PUDP, RAPGEF6, TCOF1, THNSL2, CREM, LIAT1, MUSK, TAMM41, ARHGAP26, CANX, FBXW5, CCDC7, CCP110, ACACB, PTPRM, N4BP2, DEDD2, ELMOD3, CDK5RAP1, NIPAL2, PIN4, DDHD1, SIRAL1, TNIK, SNRPN, DPP3, MYCBP2, PPP1R12B, ARFGEF1, LYRM1, ZFYVE19, SERGEF, PLPP1, SLC3A2, VMA21, MPHOSPH9, DGKA, CEP131, POLI, RPGR, DCTD, POLR2J3, SETD4, TRMT10B, ZNF180, SPATA6, ADAMTS6, UBE3A, HMBOX1, KIF16B, NUP62, TMEM168, ATXN2, ATP7B, ZNF655, FCSK, FUZ, AFMID, CDPF1, RAPGEF1, ZNF280B, OSBPL1A, ABCC5, UBXN7, FAM228B, NT5C, KRABD5, ILKAP, CDC42, DOP1A, YBEY, CTDSP2, EPB41L3, ANKHD1, MAPDA, RSRP1, CRPPA, ZFX, MBD6, FAM133B, METTL25B, POLM, CPNE1, TMEM14B, ZNF793, HPS1, CTNS, AGAP6, HSD17B8, HEPH, NQO2, WDTC1, RSRC1, SANBR, SSR2, MDM4, STK36, IDH3A, WIPI1, MYL6, DISP1, ZNF329, PDSS2, PPIL2, UBE2D3, RBM26, BCS1L, CCDC32, JMJD1C, SETD6, RAPGEF2, RFWD3, EPS15L1, ETV1, ZNF600, KANSL2, C18orf54, POGLUT3, OSGEPL1, PDLIM7, MPPE1, CFAP69, CHCHD6, ACADVL, PARD3B, SPATA18, DRAM2, CEP70, MATR3, ATG12, TPRG1, PTPRS, PRPF40B, IFTAP, NPHP1, CCNYL1, DDX60L, FBXL6, STAC3, GRHPR, TPK1, IL17RC, MTMR4, TBCE, GIGYF2, FHL1, CHLSN, MARCHF7, DIAPH2, SLC38A6, ADAM9, DPH1, PTPN4, ADGRB2, HAGH, USP20, DCLRE1B, LTBP1, TOP3B, TMEM116, FEZ1, CLK1, CAPN10, SEPTIN2, ACTR3B, TMEM94, TRIM11, MATCAP1, GOLGA4, HIBCH, RBM25, RBFOX2, SIRT6, QSOX2, MTHFR, TMEM53, ARID1B, CARNS1, ZNF211, NFIB, TRNT1, EGF, PILRB, MRPL18, DHRSX, PSME3IP1, RNH1, PPARA, YIPF1, FKBP1B, MINDY3, MKNK1, PDIA2, INO80, CYB5R5, NUP214, SMYD4, WIZ, TFB2M, BCAS1, RTRAF, TWNK, HAGHL, DTNBP1, DIS3L2, KSR1, SETDB2, TMCC1, TARS2, AMACR, AHI1, BTBD19, PMS2, HTR2B, MALT1, MAP9, PQBP1, EIF3G, PPFIBP2, AMBRA1, TUT4, FGGY, SASH1, TBC1D1, KIF22, ZBED11, ODF2L, C1orf105, HLA-A, CARMIL1, NBEA, ZNF639, FUOM, RPS3, U2AF1L4, YAF2, CASP6, NT5C2, ATP9B, CAMKMT, SLC66A3, PRDX1, MICAL3, PPP4R3B, MLIP, DHX35, NHSL1, GCDH, CCDC25, LARP4, ARHGEF10L, NT5M, GINS1, IKZF5, LIMD1, C1QTNF1, BIVM, PTH1R, CLUH, CRAMP1, IKBKG, PHYKPL, MEGF10, CARD9, CEP192, GSDME, NDUFV3, CD46, NR1H2, VRK2, TAF1D, ZNF410, ANLN, ZCWPW2, MRRF, NUP54, REEP1, CIC, CPEB3, ZNF419, PISD, BRPF1, LEPROTL1, C2CD5, USP10, EVI5, MMS22L, ZSCAN32, FBF1, PCED1A, RNASET2, DSTYK, ATG4B, UQCRH, ANKRD36C, PTS, ZC3H13, TRPT1, TAF1C, NADSYN1, TRMT2B, RMND1, KCTD17, RGN, CHMP1A, EYA4, NEK10, CHD1L, ROBO3, SEC13, MLH3, ZNF589, BCL2L11, TVP23C-CDRT4, TKT, AFG3L2, CENPU, OCEL1, ARHGAP23, SPEG, HMGN1, TPCN2, PCBP4, DMTF1, GABBR1, NAE1, NUP160, ANXA2, ENOSF1, SETD9, INO80E, TVP23C, RAD9A, DEPDC5, ARSA, RANBP3, RBMX, PRRC2B, WARS1, MAP3K3, PPP3CB, PLA2G12A, EHHADH, RUNX1, AKAP8L, IFT88, MTNAP1, RPGRIP1L, SLC35B1, TRPM4, ZDHHC20, DSN1, ADAMTSL5, PRUNE2, AAK1, PI4KA, SUGP1, ASCC2, NAV1, ENDOV, MMAB, MBD5, ZNF573, HFE, NBPF10, PITPNM2, UPF3A, BCOR, TPT1, KRT80, CCSER2, FANCI, PRKRIP1, MIER1, DHX33, RABGEF1, KIFC3, MTDH, RNF146, MAP4K4, TMEM87B, HAX1, CCNL2, REEP3, RASSF4, SLC25A23, FRAS1, ZNF267, DYSF, PRDM10, DAG1, AP1G1, SCARF2, PMP22, GTF2IRD1, LMLN, ARHGAP21, ZNF653, EEF1AKMT2, NDUFV2, MAP2K7, OGFOD3, TRAPPC4, NEK1, ARID4A, DNASE1, ZNF420, MKS1, CD36, NAPG, B3GALNT1, TTC7A, RUSC1, CCDC159, ZNF577, CCDC14, ZSWIM7, SVIL, ZNF691, CCDC122, TOR1AIP1, LRRFIP2, ZNF385D, ZGPAT, ANKRD27, DGLUCY, TRPC1, ZNF518A, UBE2I, FXR1, PIGV, MYSM1, VPS29, GOLGA3, ABI3BP, RPS6KL1, ENGASE, OPLAH, LIMCH1, ALG6, DOCK7, KRABD3, SIPA1L1, GSKIP, DOP1B, CAMK2D, TOM1L2, EBF3, IL15, SDHAF2, KREMEN1, BCL7B, ZNF140, LMO7, IMP4, TNS1, ALDH3A2, PDCD6IP, AP1G2, DIPK1A, SLC25A3, ANGEL2, NBPF11, RIOK1, ZNF761, HHAT, NAV2, NAGPA, PCDHGC3, SH3D19, DMAC2, PHYHD1, USP37, MROH7, ARRB2, MRPL2, CCDC88A, GPR157, APTX, SCRN3, MED15, GPSM2, CEP135, MTRF1, UBE2D1, TLE3, CNOT6L, ULK3, ZBTB35, APIP, DCTN4, MINK1, YTHDC2, MRPL43, SLC25A19, ZNF37A, EML4, PBRM1, MMP24OS, ADAM17, TAF6L, TMEM175, TBC1D32, TDRD3, RREB1, YEATS4, CDKL1, SIRT7, MYL12A, ZNF253, ITGB2, ZNF28, RAPH1, TMEM129, CYBC1, POLK, PIGO, ERMARD, SYNJ1, ACD, MCM8, FNBP1, SAP130, TANC2, XG, BAIAP2L2, NDUFA3, ZNF7, SRC, NCAM1, MICAL2, MIER3, TMEM214, SOS1, SRGAP2C, FAXDC2, ATG10, ZNF562, SLC37A3, MLLT10, VSIG10, FAM13A, DPH7, SCN4A, MID1, CROCC, IFFO1, LSM14B, NDUFAF1, PRP4K, GCAT, KDM6A, CPTP, ZNF274, PRDM15, NFRKB, ACBD4, KIF27, WBP1, SNX16, ZNF283, HSD17B1, NNT, HDAC10, RHOA, GGA3, PTGR1, TCF4, ADAMTS13, NOD1, USP42, CARF, ETV6, PALM, YDJC, ZNF468, ARIH2, ULK4, PSPH, DENND6B, GOLGA8B, DOT1L, ITGA7, HDX, RBIS, POLL, CSNK1G3, SLC25A34, HSPG2, TRMT61B, ZNF266, ZSWIM8, XRRA1, ABRAXAS2, TUBGCP6, MGRN1, PLAGL1, CEACAM19, SLC38A1, STYXL1, TPST1, WDR73, SYTL3, CRELD1, CERS5, MOCOS, SLC35D4, RPS6KC1, PRR16, GON4L, SNUPN, AMMECR1, RBBP8, DDX55, LRRC2, NTM, LAMA2, DYNC2LI1, CAPN3, ITPA, GMIP, NPAS1, NR2C2, TRDMT1, NME7, BICD1, ZNF585A, UPP1, TPRKB, MTSS1, SNX5, NDUFB2, CC2D2A, CCDC57, UBAP2, SCN8A, PSAP, CCDC136, GABPB2, SLC46A1, UCKL1, PALLD, IFT56, TMEM230, TMEM147, FIGNL1, FANCL, MRPS11, TCF7, CCDC24, WASHC2A, ABLIM1, TRIP12, PKP4, COASY, SUPT20H, CLCC1, P4HB, AASDH, TMEM245, TRO, ZMYND8, SPOP, DTNB, MTMR2, RNF10, LMF1, DTNA, CD320, PER3, HDLBP, CENPN, PTP4A3, ZNF607, SIRT2, CARD8, SNPH, TAS1R1, EPB41L2, ZNF528, FBL, SLC2A8, RAD52, CRTC2, UCHL5, DHX8, SUGCT, APBB3, TTN, HGSNAT, DDB1, CASKIN2, CLEC2D, ISCU, HLA-C, STXBP4, COL13A1, PNPLA4, PPP2R3B, OXCT1, CC2D1B, BCKDK, TSEN54, SFI1, ZNF875, ANKRD12, GPALPP1, TTYH3, MYPN, ZNF772, ZNF347, PARP2, MIOS, NDUFAF6, HDAC11, ZHX3, PRMT7, NBPF15, SERPINB6, CAMTA2, ATOSA, SSH3, TNNT3, ZDHHC13, PHC3, EVC2, TXNRD1, TMEM131L, MAMLD1, ANKRD37, ANKRD36, AP4M1, PTBP2, DNAJC7, ASAP1, EPN2, JMJD7-PLA2G4B, AKR1E2, ZBTB20, ANKAR, ABCC1, PCNT, NOTCH4, ZSCAN26, TANGO2, SIK3, CCDC9, MYO1B, TPM2, GUK1, NRCAM, UBE3D, PLXNB2, FNIP1, RNF38, SMG6, BMPR2, GDPD1, CALCRL, DUS3L, NAP1L1, ELP2, SNX19, RCOR3, PRIMPOL, CTNND1, RANGAP1, RAB15, WASHC5, CSAD, SLC16A4, LRRFIP1, BRD8, SWI5, TTC23, CBFA2T2, NOP16, ZNF566, SRGAP1, OGT, KMT2A, DUS4L-BCAP29, ZBTB8A, MAMDC4, UNKL, ZBTB44, CLYBL, PWWP2A, TUBE1, SYNE3, RNF144B, SIRAL2, ETAA1, MIA2, COL6A3, ZNF229, ANKFY1, CDC14A, STAMBP, HSF4, DCUN1D2, SUOX, RNF121, CLK4, CTSA, CC2D1A, PRX, PACSIN2, MTO1, SEC24B, SDF4, CACFD1, ARHGAP17, THRB, ADCK1, PLA2G6, MCCC2, RND3, SSBP2, SLC7A2, ARHGAP4, SLC38A12, B4GALT3, BBS7, FLVCR2, SAMD9L, DCUN1D4, ZNF559-ZNF177, TCTN2, ZNF135, TRIM2, SLC30A6, HOOK2, WDR27, ANK2, ZC3H11A, QTMAN, NTPCR, AGPS, AFTPH, C5orf34, METTL26, DMD, DLG1, INTS6L, SERHL2, CPLANE1, KBTBD3, CNOT2, DGKI, PIGG, MTFR1L, DZIP1L, WIPF2, TEP1

Column: supplemental_table_s5_ddac264.xlsx-rMATS_gp1-Table_S4_Results_of_rMATS_Analysis_in_group_1_gp1
Caption: are potentially contributing to EDMD, given their functions. All results can be found in **Supplementary Material, Table S5**  Click here for additional data file
Genes (1845): GOLGA8B, HAPLN3, TMEM164, RPGRIP1L, PBRM1, AASDH, GALT, SUGP2, NSD3, HNRNPA3, FOXRED1, FAHD2B, PTPN9, SLC38A12, ARIH2, MYO9A, DST, UBE2D3, MTX3, DCAF8, PKIA, EXOSC2, SPNS2, HAX1, ADAMTS6, SLX4, MRPL2, ITGB1BP1, PTP4A3, OGG1, GLI4, ZNF692, TECPR2, TNK2, AGA, ADD1, OSBPL3, NAV1, LMF1, ZBED11, FAM228B, PPP1R12A, CCDC78, GSTCD, PICALM, SBNO1, ACTG1, RHEB, CCDC82, NUP93, TNC, GBF1, PCNX1, AFG2B, NEK10, GPR155, EBF3, DMAC2, CFAP70, ITPR2, CEP126, ZBTB44, ATG4B, DNAAF9, CPSF4, ZNF106, DXO, ATP7A, HELB, ANKRD29, THUMPD1, DCTN4, HDAC10, AXIN2, EYA3, RNASET2, OAZ3, TMPO, GLB1L, THOC5, TNS3, NDST1, SH3KBP1, ING4, HMG20B, GOLGB1, BIN1, SYNE3, TKT, STAMBP, VPS29, GPX8, ENOSF1, MST1, TSLIG1, PHC3, STAC3, RNF38, CASKIN2, ANKRD11, ZNF37A, ZNF559, RNF213, RASSF4, PIBF1, BLOC1S6, ZNF638, RNLS, MLPH, NT5M, SULF1, SEC31A, FBRSL1, PRKD1, GATD1, DNAJC7, IQCE, ZNF154, RNASEK, PTPRD, SNRK, RPN2, ADGRB2, FAM53B, ALDOA, MLH3, DIS3L2, CCDC88A, MRNIP, ZNF696, AP1S2, CD320, FLRT2, ZNF317, ATRIP, GNB1L, CLDN12, TNNT3, RCC1, ARMH4, HEXIM2, MORC4, PABPC1L, ZNF320, SETDB2, CLTC, UMPS, CARNS1, TRDN, GMIP, ITIH4, LRP8, PER3, CEP164, SECISBP2, MSI2, TEAD2, NEXN, COL6A3, MEF2A, GOLGA3, NAA16, BCL2L11, FBXL6, SGCA, CNNM2, SMTN, PDLIM3, SLC25A17, RWDD3, CFAP300, CYP20A1, TBC1D1, DDX3X, CDC14B, PTH1R, SEMA3A, TNS1, CLUH, TRAPPC4, TRPC1, PPFIBP2, NDUFAF7, ELP2, INSR, PIGO, DHRSX, CERS6, DENND1A, ABLIM1, TRMT11, ETV6, NUP62, PLXNB2, RPP14, CWF19L1, POGLUT1, ANKS3, ZSCAN30, ARRB2, PI4KB, PUS1, CDC42EP1, FXR1, FAM149A, AAK1, SEH1L, JMJD7-PLA2G4B, TM7SF3, VMA21, KLHDC4, ZNF468, CMYA5, GFPT1, CDK5RAP3, NPR2, SORBS2, VSIG10, ARHGAP26, SMARCA1, GOLT1B, FTCDNL1, CCDC92, NCOA2, WASHC3, PRKDC, FCSK, TSGA10, PPIA, AGFG2, DZIP1, SFXN4, XPNPEP3, POLM, DPH1, SNX14, SNX5, BCKDK, CROCC, CCDC122, APTX, TBC1D22A, POMT1, ATP2B1, CD9, GRAMD2B, SAAL1, MPPE1, GULP1, NAB1, UBE4B, ABCA1, LGALS1, CARD9, HSCB, CC2D2A, SVIL, C2orf76, EWSR1, VDAC3, ENGASE, EVA1A, RILP, PKN2, OXR1, MAP3K3, SNAPC4, ANKRD42, SLC46A1, EMP3, NEK3, RTN4, TRIM2, TMEM175, ACOX3, ANKRD36, TMEM33, GNB3, SNPH, CLK4, CXXC1, DNAAF11, ZSCAN12, ALG6, PFKM, PPP3CC, SMPDL3A, TRIM65, PCMTD1, ARHGEF1, MFF, EML6, TENM3, GHR, DRC8, SLC9B2, TACC1, BTN2A1, PLEKHA6, HMGN1, XAF1, CREM, MTMR14, RECK, ZNF266, XG, SLC35H1, ULK3, ZNF880, CPEB2, SAMD4A, SLC44A3, RPS15, CSNK1G3, ZFYVE16, STARD3, KIF22, SENP2, GBA1, URGCP, ZNF256, BAZ2B, DMTF1, RBIS, RHOT1, DYNC2LI1, SPON2, PAAF1, CUTC, FAM133B, WIPF2, TCF7, GCDH, ZNF7, IL15, DNASE1, SPAG9, AP2B1, NTAN1, TUBD1, NBPF26, ZSCAN21, CAPS2, DDI2, EFCAB6, USP37, MAPDA, ZNF664, GANC, PEAK1, TRMT10B, LRPPRC, POGLUT3, NAPG, PRP4K, ZNF772, APH1B, GPATCH2L, LRRC20, ZNF562, FBXO25, ANXA2, FOCAD, WDR19, CAMKMT, MROH1, LIN37, ELOC, MLLT1, MYCBP2, TTC31, N4BP2L2, NEK1, STYXL1, FUNDC1, NAT1, BNC2, ZNF761, C18orf54, ALKBH2, FAN1, MKS1, ANK3, ME3, ZRANB3, ABCB6, CBX7, GIGYF2, KIF21A, CCDC74A, THOC6, MTHFR, MAP2K7, BID, SEPTIN7, PLCD4, MTFR1L, GTPBP2, PAN2, MYSM1, MRPL33, UBA52, EPN2, FAM151B, CABIN1, GPRASP3, PIP5K1C, C2orf42, STRBP, FBLN2, ABCA9, FNIP2, RAPH1, SEC13, KTN1, GABBR1, COASY, PACRGL, IST1, TMEM106C, ELAVL2, RAPGEF1, TMEM218, TMEM62, TMEM168, NAGPA, MRRF, RNF121, SFI1, MFAP5, JMJD1C, CAST, NIT1, ZNF410, RAB27A, CTIF, UCKL1, CRBN, POC5, ZNF268, PXK, PLXNB1, SYTL3, BABAM1, PHYH, DMAP1, PTPDC1, DDX55, ZNF274, THOC1, RNPS1, POLR2E, AHI1, PRDM5, SLC38A6, EPN1, ZEB2, POU6F1, RBPJ, SPRED2, TATDN3, ALG13, HSPG2, MAN2A2, CSNK2A1, DOCK1, MAPKAPK5, AFMID, STAU1, ZCWPW2, LARP4, EML2, TARBP2, CCDC14, BRPF1, SLC29A1, NBEA, ABCA8, RPS6KA3, RCOR3, MAP2K5, DCLRE1B, PHLDB1, B3GALNT1, FBXW2, PLA2G12A, SLC37A3, PRDM15, CASP2, ZNF329, MID1, SRPK2, ATP10D, MGRN1, FAM193B, CARD8, PKIG, ETF1, PEA15, SLC38A9, HDLBP, PPP3CA, ANAPC10, ZNF438, MELK, HAUS2, ZC3H13, ACACB, ACSL4, BCS1L, SPATA6, ATXN2, NADSYN1, IFI27L1, EGF, HMGN3, PCSK5, IFTAP, SCN8A, ZNF530, AGAP6, PLEKHA1, PLA2G6, AP1G2, KATNIP, SLC7A2, MAP2K2, ABLIM3, RAI2, NOP16, SRRM1, PRR16, RANBP3, ADAM32, CSTPP1, NACA, SIK3, ZBTB2, SPATA18, FNIP1, PSTK, LRRCC1, ANKRD12, KIF3A, ADARB1, HIRIP3, MBD1, CELF1, CADPS2, ATP2C1, SFPQ, P2RX4, ARHGAP21, TRO, TRMO, ZNF211, TRAK1, PPP6R3, ZNF506, IKZF5, SSRP1, KMT2C, DOCK9, TDP1, PRMT7, MED13L, COA1, C2CD5, SSR2, MKNK1, PPIL2, PIGN, ANXA7, AACS, NFIX, ENKD1, NETO2, DLG1, BCOR, GUK1, DMKN, EHHADH, BICD1, ANKHD1, GK, LY75-CD302, WIZ, UPF3B, KLC1, ZNG1A, PRDM8, L3HYPDH, CNOT2, ABCC1, VEZT, ATXN2L, ACYP2, NCOR2, INTS6L, HDAC4, DCTN1, COPS3, ZNF101, CENPT, RHNO1, SCN9A, ZNF83, ANAPC1, PPHLN1, ASB8, SYVN1, ABCA5, BMAL1, CFAP119, DTNA, ZNF569, TEX9, THSD1, ADAMTSL1, B4GALT3, ABCB10, LRRC51, MARK4, QTMAN, DYRK1A, PPIL6, BTN3A2, KATNAL2, NT5C, EHBP1L1, ATG16L2, UST, NBPF14, RNF146, PCDH7, SIGIRR, NUDT7, KIF27, CCDC18, CDK15, MALT1, ZNF23, LZTFL1, KMT2A, POLN, BBOF1, HGSNAT, PRUNE2, PHYKPL, PPP3CB, SH3D19, ZNF493, RPS6KL1, MBNL1, TMEM119, BAIAP2L2, ENTPD6, C5orf34, MYO18A, FASTKD1, PLD1, RAB34, PRADC1, APBB2, ARMC2, NACC2, SLFN11, SIRT7, RFFL, SCAF8, RECQL5, MED23, WIPI1, RTEL1, MFN2, ZNF429, AP2M1, SLC38A1, EMB, ZNF600, CDC42BPA, ZNF691, PLEKHA5, TMCO4, PSPH, ZNF267, SANBR, MTO1, TMEM225B, CHI3L1, TMEM254, MBD6, IGHMBP2, PRR5, RERE, GAN, ETV1, FNBP1, TNRC6C, EIF3G, MTHFD2L, ZNF416, DLG4, ACACA, RNH1, SP110, PHLDB2, FOXN3, PRDM2, SERP2, ZNF236, CTBP2, CTNND1, SLC25A3, AFTPH, EPS15L1, TMEM267, SEC24B, USP20, TTC8, ZNF276, AMMECR1, LOXL2, YDJC, ABCC9, TNRC6B, PPP1R12B, RBFOX2, DNAI4, PPP1R3F, MYL12A, EFR3A, ALG11, DISC1, PFDN5, SLC35A3, AAAS, ASB1, NDE1, SCMH1, AASS, AKAP8L, TPM2, RUBCN, ABITRAM, C6orf89, GOLGA2, ADAM17, SUGP1, MEAK7, FANK1, TDRD3, MTHFSD, FBF1, ZNF286A, DCUN1D2, MRPL1, GMPPA, RPS6KC1, NDUFB2, RGL1, ATP5MK, KREMEN1, MAMDC4, TSEN54, MEF2D, PARD3, KLHL5, ACAA1, ZNF180, IMP4, CSRP3, NEURL4, CLK2, EFCAB14, SLC35B1, WASF3, PRDX1, LIMA1, TRMT61B, ITPA, BCL7B, VPS26C, DCTD, PDGFRA, FUOM, KRABD5, DUS1L, TBC1D14, ABRAXAS2, BMAL2, MAGI1, SETMAR, DPF2, DHX35, GLMP, RBM26, CREBBP, ZNF655, USO1, HDAC7, BPTF, SIDT2, MACF1, NAP1L1, ZNF559-ZNF177, SRGAP2C, PAM, CDK20, SPTLC1, CCDC25, CARM1, RBM25, SEPTIN2, ANGEL2, TMEM245, TBL1XR1, RAB6A, DNASE1L1, GRB10, ATR, ELN, TCF20, EFNA5, TTN, ST7, HM13, BCL9, TOP3B, BUD23, ABHD3, METTL26, TFB2M, CHD1L, LRIG3, ZNF418, CBFA2T2, NPNT, STON1, ZDHHC13, GPAT2, GPR157, TEAD1, PBX1, ZFP69B, SIRAL1, PILRB, PRKRIP1, CSPP1, R3HDM1, ZNF302, XRRA1, DGUOK, TRPT1, FYRD1, ZBTB38, TCF3, NAA60, MIER3, CTSB, VRK2, ENDOV, N4BP2, DHX33, CERT1, ACSF3, SETD5, LIAT1, CCDC28B, SAP30BP, RPRD1A, ANKRD10, TOR2A, SLC2A11, SAMD9L, ZSCAN26, MEGF6, TUBE1, CCDC7, CAD, PTPN13, LRRC42, UNKL, RPAP1, GRHPR, PLD3, EDRF1, CEP57L1, TVP23C, ALKBH8, PRPF39, GTF2H2C, HDAC8, THOC2, FHOD3, KANSL2, ZNF607, ASCC1, ACOT9, TTYH3, SNED1, PTK2B, DONSON, ARMC10, SLC25A34, WASHC2A, MRPL55, METTL2B, HSD17B1, NOTCH3, TRIM11, RPAIN, TUBGCP6, PTPRQ, SAP130, PPA2, EXD3, ITPR1, IFI16, PEX2, SLC35D4, SEC16A, RANGAP1, PPFIA1, MTDH, SMG6, BEST1, CENPX, ZNF436, KIF16B, CLCC1, LPIN1, WASHC2C, NR2C2, DENND1B, MXRA7, NFIB, ELMOD3, ZNF28, NUDT2, SLC16A4, ANAPC16, TRA2A, ESCO1, FAP, NHSL1, LAMA2, NDEL1, ZBTB35, TRAPPC6B, PORCN, TPST1, NDUFV3, ZNF146, SNUPN, TOP6BL, PLEKHH2, IKBKB, LTBP3, WIPI2, MKLN1, NUMA1, UCHL5, RBMX, PCED1A, RAPGEF2, ACOT11, DSCC1, CAPN10, KIAA0825, SCYL2, MTCH1, SLC37A4, MPDZ, PRDM10, MPHOSPH8, ACAD8, PARPBP, ADD3, PBX3, SNX17, AKR1E2, BNIP2, EBF1, POLB, CCNL2, LYRM1, GCNT1, HTR2B, D2HGDH, GPR176, IKBIP, MBD5, TERF1, ASCC2, MUSK, HLA-A, RNASEH2B, LRRC14, TOR1AIP1, OBSCN, SWI5, ITGB1, DCAF10, DCUN1D4, JADE2, CAPRIN2, PROSER1, WDR53, POLI, RBM5, XPA, ZNF749, TMBIM6, FES, NUDT14, HSD11B1L, CAPN3, NPL, SLC3A2, GEMIN7, IDH3A, ARHGEF40, ITGA7, HMBOX1, NFRKB, ITGB3BP, METTL25B, ARHGAP23, HDX, NME4, MARK3, HNRNPA2B1, MYL5, ZNF419, BCHE, GPALPP1, DRAM2, PKP4, LRCH3, ITGB2, ZNF528, DNM2, PSME3IP1, HAGHL, FDPS, INPP4A, B4GALT6, AGPS, CCNB1IP1, CAMTA2, KANSL3, ZNF839, NNT, SDR39U1, DAB2, DDX60L, DISP1, RANGRF, NQO2, FBXW8, CEACAM19, USP8, AKT1, GK5, JKAMP, PTPRS, WDR90, FLACC1, EVI5, TTLL5, SLC25A14, QTRT2, ISCU, TAF1C, ZNF446, LRRFIP2, MFAP3, DUSP18, CAMKK2, SLC35B3, DPH7, ZNF814, SSBP2, ACTN1, KIDINS220, ATAD3B, POLL, ADAMTS10, PIKFYVE, BBS5, MCTP1, CAMK2G, LETMD1, DMPK, FAM111A, NUBP2, USP54, DYNC2I1, TMEM8B, TPRKB, PCDHGC3, ATP6V1H, USP10, ZNF140, CTSC, CHD8, CYB5R5, OSBP2, SLC12A7, ZSWIM7, CLK1, PCTP, ST6GALNAC6, CARD16, FUZ, FAXDC2, NBPF11, EXOG, KCTD9, DTNBP1, STK36, SIRT2, TPM3, MECOM, OSGEPL1, ACTB, NAGLU, MYO5A, PTGR1, ABTB1, DOK7, ANKAR, RBPMS, MISO1, SGIP1, ZCCHC7, MYL6, QKI, FXYD1, STRN3, ZNF333, TMEM147, HECTD4, MPZ, ABI3BP, BCL2L1, NAALADL2, NUP54, MARCHF7, APLP2, USP28, SMAP1, COG1, PRX, WDR73, EMSY, WNK1, SCRN3, MYPN, EXOSC3, LRRC49, SOS1, RGS14, CNTRL, KCNAB2, LMBR1, USP53, NR1H2, SSH3, CCDC159, MAP4K4, ARID1B, HLA-B, TAF1A, WDR27, CTSA, ANKRD36B, DIAPH2, C1D, CCDC57, HP1BP3, LRRC32, CACNB4, TRAPPC6A, AGFG1, NCAM1, CYTH1, SCARF2, ZNF420, KRIT1, MINDY3, TARS2, PC, MEN1, KDM6A, CKLF, NUP214, STRN4, TTPAL, ZNF577, TSLIG2, MPHOSPH9, TBC1D4, CEP85, MOCOS, TSEN2, DEPDC5, DIPK1A, DDR1, OSBPL9, ATG4D, HEATR5A, CLIP1, CSDE1, CDC42, SLC4A7, DUS4L-BCAP29, ZGPAT, SOHLH2, RPS6KB2, NAV3, NADK2, C2, AP4M1, RANBP17, SPTAN1, C9orf85, POLR1D, PPARA, DDB1, PITPNM1, TRIM16, GAA, IFI44L, MACROH2A1, RAPGEF6, MTSS1, AXIN1, SYNE1, KCTD17, ZNF160, TMEM144, ZNF253, EAF2, SIRT6, PDS5B, NPAS1, TMEM131L, UBXN7, FAM227B, CCDC24, PPFIBP1, HHAT, RNMT, KAT6B, MEIS3, POLK, LIG3, COL8A1, MYNN, TANGO2, SPG7, FOXN2, NTPCR, PTK2, PGAP1, TMEM87B, NAV2, PKHD1, DUS3L, ARHGAP17, PCGF6, MINK1, MMAB, GPSM2, CPTP, UBE3D, BRD1, TPK1, RWDD2B, VIPAS39, GPR161, PTBP3, HSF4, CENPV, TBC1D2, DCTN2, ARRB1, ZNF44, OBSL1, VWA5A, DNMT3A, KDM7A, PLPP1, CLHC1, TMED2, TAMM41, FREM1, TMTC1, HSP90B1, DOT1L, CCDC9, PDLIM5, EPB41L1, NDUFA3, CASP6, FMNL1, SLC8A1, DEDD2, TCAF1, CTTN, NF2, VCPKMT, FARS2, COQ5, CAMK2D, RIF1, PMP22, UPF3A, EPB41L2, SLAIN2, ZBTB37, KIF23, ZNF346, CTU2, TANC2, TNIK, FLNB, SPEG, CLASP1, WDR31, DMD, THTPA, GCFC2, CEPT1, NIPAL2, SCRIB, QSOX2, DHX58, PCBP4, MED24, ECT2, CCDC91, SLC25A19, PHYHD1, DGKE, ROBO3, GOLGA4, PALM, GGCT, PRPF18, CPNE1, ARMCX5, ATXN7, THNSL2, SETD6, HDAC11, ATP11C, YEATS4, INO80E, TNNT2, HDHD5, APH1A, TEP1, ZNF596, FAM53A, G6PC3, CDKL1, ZNF684, MRPL43, KCMF1, NDUFAF6, DGLUCY, AGAP1, MCU, CEP131, ATP7B, RANBP10, NF1, SPOP, FRS2, ZNF75D, TTLL3, CPLANE1, ACIN1, PCNX4, CACNB1, MPV17, GLYCTK, TTC7A, EZH2, DHX8, PTS, DDHD1, CRAMP1, PXN, MADD, FBXO31, SETD4, ADCY6, NEB, CCP110, STX3, U2AF1L4, THRB, SPAG1, SMYD4, WASF1, SDHAF2, TRIP12, MTMR1, HIBCH, PARD3B, GUSB, PDCD6IP, AOPEP, ASPH, ATP9B, PCNX2, PXMP2, KSR1, OGFOD3, TNRC6A, TBC1D9B, KBTBD3, WASHC5, TPT1, MCPH1, BIVM, TMEM129, WARS1, SLC5A6, CACNA1H, ZNF229, ARHGAP10, BORA, GGT5, PHKB, SUGCT, ACAD11, IWS1, SHC1, NAP1L4, COL13A1, AP1G1, MTMR2, SF1, ZNF462, PHF3, FLNC, ABCA2, DGKI, ZFTA, BROX, PTPRK, CANX, ANK2, INTS3, TAF1D, RALGAPA2, PPT2, FRAS1, NBPF8, SENP6, G3BP2, CEP170, TMEM91, SH3BP2, DECR1, ARHGAP27, ENAH, MCM8, AZIN2, TUFT1, MAP2, OPA1, TMEM106A, ZBTB20, UQCC6, PTBP2, RSRC1, AFG2A, DPP4, HLA-F, ACTN4, SMIM43, PARP12, BLTP1, IKZF2, REEP1, ETAA1, EPB41, CYBC1, POMGNT2, GSN, UBAP2, KHDC4, AP3S2, LRRFIP1, EVC2, PTPN3, YIPF1, RNF10, CACFD1, DDR2, WBP1, AAMDC, ABL2, RHBDF1, TSC2, ARHGEF10L, TXNRD1, IZUMO4, ZNF821, SRGAP1, UBR4, TRMT1, R3HDM2, SMARCA2, SNRPN, HARS2, NEIL2, ARL13B, EMC8, NFE2L1, AKAP9, BCAS1, TBC1D5, DTNB, PRMT2, DAG1, ARHGAP32, EXO5, CCDC136, SDF4, TRAPPC9, IFFO1, RUNX1, ZNF518A, ZNF532, ZNF81, KRABD3, BRD8, PLAGL1, TEAD3, DENND4C, ARAP1, OCRL, ZDHHC20, FERMT2, METTL17, UIMC1, HMGCL, AKAP13, CYTH2, GOSR2, TENT2, NPHP1, ZNF415, KIAA0586, CCSER2, GALNS, SPAG4, OPTN, SYNRG, ZHX3, CD36, LIMD2, FANCL, LRR1, STXBP4, ANKRD36C, PTP4A2, HPS4, RBBP8, SUCO, PARP4, USP25, VCF1, YPEL5, MAP4, FBXW5, TOM1L2, ZNF354A, SCARB1, UBQLN1, RHBDD1, PHKA1, PPOX, NSFL1C, DOLPP1, ITSN2, KIF1B, TPCN2, BAZ2A, OGT, PLSCR3, WDTC1, ALDH3A2, TMEM63B, SS18, PRELID3A, USP5, SLC66A2, LMO7, DARS2, TBC1D8, ZNF586, TVP23C-CDRT4, CPED1, EYA4, TRPM4, MYO1B, SNX13, ZNF626, UBE3A, PPCDC, TRMT2B, ZDHHC7, SOCS7, TAFAZZIN, ZMYND8, TMEM126A, ISYNA1, SLMAP, RND3, DNAH14, COPZ2, CPNE3, CEP192, FEZ2, MAPK8, MIF4GD, UFD1, MIOS, MAST4, ZNF487, PPIP5K2, ANKRD37, SMAD7, MDM2, TAF12, ERC1, CSAD, SLC30A6, HLCS, TPRG1, BTBD19, SERGEF, TLE1, ARFGEF1, C16orf86, ANKS6, ADAM9, RACK1, BEND6, TM2D1, FBXO38, RMND1, ETHE1, ZDHHC16, ATG13, CARHSP1, SFMBT1, KRABD2, ARHGEF11, TMUB2, PDE4DIP, DSN1, CFB, GABARAPL1, EXOC7, GSE1, DYSF, SPAST, PUM1, EEF1D, RIOK1, ZNF385D, FAM24B, GLCCI1, CXCL3, ZNF641, FLNA, SMUG1, GRK4, BBS2, USP47, KIFC3, SLC38A10, SIRT5, CNOT10, TMTC4, CFAP69, SUOX, SUN1, FAM168A, RALGAPA1, CARF, CD46, SKIC2, ARHGEF12, SCAPER, IRF3, YAF2, TMEM143, TMCC1, MRI1, CC2D1A, CALCRL, MCOLN3, MAGI3, LAS1L, VPS13B, CFAP298, SLC25A23, COBLL1, KLF8, HNRNPH1, PAFAH2, MATCAP1, SERHL2, CTNS, ABHD6, WDR45, RAD9A, TMEM255B, C1orf167, POMT2, IQCC, ANKHD1-EIF4EBP3, ZNF135, TPM1, TPD52L1, NID1, MAPK8IP3, RNF144B, ZNF283, TMEM53, MAP9, GALNT11, SIRAL2, GAB1, KANSL1, RHOC, ZFYVE21, CCDC186, POMZP3, YBEY, DOP1A, NDUFAF1, ITPRID2, DNAJC25, ZNF585B, MLLT10, SEPTIN11, HSF2BP, DOCK7, TWNK, NELFCD, PIN4, RAP1B, CPEB3, PDPR, NT5C2, ARHGEF4, ZNF202, TTC23, MYH10, TMEM94, MCCC2, GPM6B, TMEM69, GPHN, TCTN2, BOK, ADAMTS13, GSAP, TCF4, GGA3, ZFP62, USP16, ATXN3, ATG16L1, ILKAP, ICE2, PQBP1, CHLSN, CHMP1A, KAT7, MICAL3, LIN54, SUPT20H, MED15, ATF7IP, CNNM3, INF2, TULP4, RPS24, TRDMT1, ADAT1, PTPN4, STRADA, CEP162, RUSC1, ZC3H11A, VPS13D, GOPC, RMC1, SETD9, SPATS2, SNX19, DMAC2L, PRPF40B, TBCE, PCM1, DGKH, PLEC, LSM14B, PARP2, ODF2L, FAT1, ZSCAN23, CPLANE2, CTNNB1, OXSM, RAB15, AGRN, RUNX2, SRC, IKBKG, MRPS11, CEP95, IMMP1L, CTDSP2, ZSCAN32, MTMR3, LARGE1, OSBPL1A, NBPF15, COL9A3, TACC2, SDF2, SLC26A6
